Paper: PMC11436800
Source: Rummagene, which extracts columns of genes from supplementary tables. Genes are given as human symbols even where the study used another organism, and not in the table's order.

Column: 41467_2024_52599_MOESM10_ESM.txt--TF
Genes (112): ZKSCAN8, ZNF644, ATF3, MAFF, SREBF1, CTCF, CEBPB, MAFK, ZNF318, JUND, ZNF83, RCOR1, BMI1, EP300, ZNF512, ADNP, ZMYM3, MYC, NRF1, ZNF584, KLF16, NFE2, TEAD2, ILK, TRIM24, FOSL1, PKNOX1, CDC5L, GATA2, RNF2, TSC22D4, ATF1, NR2F2, HES1, ZNF639, ZNF274, ZNF766, ZNF589, ID3, RFX5, ZNF175, CEBPZ, ZBTB33, MAX, IKZF1, FOXJ2, ELF1, MAZ, IRF9, MAFG, ZHX1, FOXK2, SIX5, TFDP1, MEF2D, ZNF24, IRF2, BHLHE40, ZSCAN29, YBX1, NR2F6, CEBPG, IRF1, MXI1, NR2C2, CUX1, HINFP, ZBTB40, ZEB2, MITF, PBX2, SP1, TCF7, ETV6, MYNN, ARNT, SMAD2, BACH1, GABPA, USF2, RELA, LEF1, KLF13, STAT5A, REST, CREB3L1, E2F5, RFX1, ZBTB11, ZNF143, ZNF197, CHAMP1, ZNF740, KLF1, ZBED1, ZKSCAN1, ETV1, ESRRA, ARID3A, TBP, UBTF, SMAD5, ELK1, TEAD4, RUNX1, MLLT1, NR4A1, ZMIZ1, RAD21, PTTG1, CBX1, CREB3

Column: 41467_2024_52599_MOESM16_ESM.xlsx-Fig_4c-TF
Genes (109): MYC, NR2F6, CUX1, TBP, MITF, BMI1, FOSL1, USF2, RAD21, TFDP1, ZNF197, ZHX1, ZNF24, ZNF589, RNF2, BACH1, PKNOX1, ARNT, NR2C2, ZKSCAN8, NR2F2, ELK1, E2F5, PTTG1, ZNF766, MAZ, KLF16, ILK, RCOR1, ATF1, ZNF143, LEF1, ZNF584, MEF2D, ZSCAN29, SIX5, GATA2, SREBF1, GABPA, NRF1, ZEB2, MYNN, MAX, ELF1, MXI1, ARID3A, ATF3, CREB3L1, ESRRA, ZKSCAN1, IRF9, MAFK, ZBTB40, CHAMP1, TRIM24, CEBPB, ZNF274, REST, IRF1, ZNF83, JUND, ZNF512, KLF1, MAFG, ID3, ZMIZ1, BHLHE40, CTCF, ZMYM3, MAFF, KLF13, CREB3, ETV6, CEBPG, ZNF318, ZBTB33, CEBPZ, TEAD2, NFE2, UBTF, IRF2, ZNF644, RFX1, STAT5A, ADNP, FOXJ2, CDC5L, SMAD5, TCF7, HES1, RUNX1, ZBTB11, ZBED1, RELA, NR4A1, ZNF175, ZNF740, EP300, HINFP, FOXK2, SMAD2, TEAD4, MLLT1, PBX2, SP1, ETV1, ZNF639, CBX1, IKZF1

Column: 41467_2024_52599_MOESM16_ESM.xlsx-Fig_4f-TF
Genes (47): RELA, LEF1, NR4A1, MLLT1, ARNT, HINFP, ZNF584, NR2F2, ZNF766, REST, CUX1, EP300, FOSL1, GATA2, PTTG1, NR2C2, ZNF175, CREB3, STAT5A, ZKSCAN8, TEAD2, E2F5, MYNN, FOXJ2, ZEB2, MEF2D, ARID3A, ZNF644, CHAMP1, ZNF512, ZNF589, ADNP, PBX2, USF2, ZMYM3, IRF1, ZNF83, MAX, KLF16, NR2F6, TEAD4, ZNF197, HES1, IKZF1, MAFG, TFDP1, ZNF318
